Paper: PMC10740217
Source: Rummagene, which extracts columns of genes from supplementary tables. Genes are given as human symbols even where the study used another organism, and not in the table's order.

Column: 13287_2023_Article_3613.nxml--Gene_name
Caption: according to the manufacturer’s instructions. PCR products were amplified using specific primers for miRNAs, miR-2**1**  Specific primers for real-time reverse transcriptase polymerase chain reaction (RT-PCR) amplification, listed with their annealing temperature (AT)IL-6HMGBS100A6IL-1BS100A4TLR4HPRT
Genes (5): HPRT1, IL6, S100A4, S100A6, TLR4
